Paper: PMC12883303
Gene lists read by software from the paper's tables and supplementary files (Rummagene). Names were converted to human gene symbols, whatever the organism studied; row order is not kept.

Column: TRC2-12-e70209-s003.xlsx-Supplementary_Table_1-Table_S1_Complete_list_of_genes_identified_from_each_pathway
Genes (43): HDAC6 PIN1 CDK5 MAP2 ROCK2 TAOK1 TTBK1 FYN APOE MARK1 PPP5C HSP90AB1 MAP1A PRKAA1 BRSK1 EP300 GSK3A GSK3B ROCK1 SMAD2 PICALM DCTN1 MARK2 MARK4 STUB1 DYRK1A S100B PPP2CA HSP90AA1 BAG2 BIN1 MARK3 HSPA2 PPP2CB TAOK2 FKBP4 SNCA AATF ACTB CLU BRSK2 TTBK2 LGMN

Column: TRC2-12-e70209-s003.xlsx-Supplementary_Table_1-Unnamed_1; TRC2-12-e70209-s003.xlsx-Supplementary_Table_5-Table_S5_Comple_lists_of_SNPs_mapped_to_each_gene_identified_in_the_Gene-SNP_mapping_for_the_protein-lipid_pathway
Genes (47): APOA4 BIN1 SNX9 APOC3 ABCG1 PRKACG CIDEB PCSK5 ABCA5 AGT PLTP SCARB1 PLAGL2 APOA2 FECH PLA2G5 MPO ABCA1 PRKACB APOA1 MTTP APOB PRKACA ZDHHC8 LPL APOM LPCAT3 LIPG APOC1 MFSD2A LCAT PLA2G10 SOAT1 CETP PLA2G2A ACSL3 LIPC AGTR1 FURIN PLA2G7 ABCA7 PLA2G3 PCSK6 SOAT2 PLA2G2E DGAT1 APOE

Column: TRC2-12-e70209-s003.xlsx-Supplementary_Table_1-Unnamed_2; TRC2-12-e70209-s003.xlsx-Supplementary_Table_4-Table_S4_Comple_lists_of_SNPs_mapped_to_each_gene_identified_in_the_Gene-SNP_mapping_for_the_cholesterol_pathway
Genes (17): CLU APOC3 APOA4 APOE ABCA1 SCARB1 APOC2 LIPC APOA2 CES1 ABCA5 ABCG1 LCAT CETP APOM APOA1 LIPG

Column: TRC2-12-e70209-s003.xlsx-Supplementary_Table_1-Unnamed_3
Genes (368): GPR33 EIF2B3 LAT CFH CFD UBE2N SERPING1 TLR9 CFHR3 ATAT1 RBM14 PTPN22 IRAK1 DHX58 NR1H4 NOD2 EPG5 VTCN1 NLRC4 PLA2G6 BECN1 BTN2A1 AP3B1 FPR3 BCAR1 EIF2B2 TYROBP MASP1 CD274 PTPRJ LOC102723996 CD79A KLRC2 SCIMP TXK NAGLU C9 SLA2 HLA-DQB1 CD300LF GBP2 FPR1 HCK CR1 CACNB4 BAG6 MAP3K7 CD8B CLEC6A MEFV OAS1 HLA-DRB1 ZNFX1 PDE4B MALT1 NMI OTULIN C1QA HLA-DPB1 TBK1 BTNL3 TICAM2 KIR2DS2 BTN3A3 NR4A3 RNF34 RBCK1 XRCC5 FOSL2 ZBP1 BLK C2 KHDRBS1 FOXP3 C1QC C8G COLEC12 TNF PHB2 HLA-A CD55 TRIM5 NCR3LG1 CD38 TNIP3 PSEN1 FCN1 TLR2 CD46 CGAS CLU KLRK1 HSPD1 PIK3AP1 SYK WNK1 NFATC2 RAB11FIP2 STOML2 CSK PTPRC LCK PTPN6 S100A14 C4BPA SH2B2 C8A KLRD1 NFKBID CRKL CFI AIM2 HSP90AA1 C4B ICOSLG SKAP1 ITK BANK1 NCOR2 SLC39A6 KLRC3 CFHR5 LGALS9 RC3H1 MYD88 SCARA3 CFB SIN3A RNF144A MEF2C PRKD2 BCL2 BTN3A1 MASP2 MYO1G MS4A1 MAP2K6 PYHIN1 GBP5 PAK2 IRAK4 FFAR2 ITCH INPP5D HLA-DRB3 CTSS NFKBIA CD79B RELA C1R TNFAIP3 CFHR2 KCNJ8 SRC CFP CACNB3 C4BPB TMIGD2 PHB1 BRAF IFI16 IRAK3 FCER1G C5AR1 CFHR4 C1QB RIPK2 ADA PRAM1 IRF3 BTN1A1 FOSL1 CD19 SHB LAT2 TRAF6 EIF2B5 BTNL9 TNIP1 CFHR1 THY1 COLEC10 TLR3 XRCC6 GPR32 KLRC4 KRT1 PLEKHA1 PRKCE BTNL8 MBL2 CD8A LSM14A IKBKB PRKCB CD3G LY96 REG3G SIRT2 ZC3H12A CLEC4E NOD1 FCHO1 ABL1 TNFRSF21 LACC1 FYN TNIP2 RIGI FYB1 IPO5 STING1 C1QBP HRAS THEMIS2 FPR2 PAK1 TIFA MATR3 BMX TREX1 C1S CD3E MICB VAV2 THEMIS PDE4D PRKDC CMKLR1 TLR7 IRGM PQBP1 VAV1 LILRA2 VAV3 BTNL2 TMEM126A TRIL RPS6KA3 SPPL3 SPG21 SFPQ PLCG2 PLD2 RNF135 KLHL6 LIME1 NLRP1 RC3H2 PAK3 LIMK1 PIK3CD PIK3CA YES1 NLRP3 HMSD BTN3A2 PTK2 BLNK INAVA RFTN1 C5AR2 NCKAP1L HEXIM1 EIF2B1 MAVS TRAF3IP3 CYLD KLRC1 EP300 NCR3 FGR CLPB C1RL DENND1B NLRP10 TIFAB TIRAP RNF31 C8B FYB2 GRB2 TLR1 NFAM1 ZAP70 OAS3 ITGAM BAX CREBBP LAX1 CTLA4 IGL LBP C3 MAPKAPK3 XIAP TLR10 NLRP6 NAIP TLR6 IRAK2 EIF2B4 NFKBIZ CLEC7A SOS1 MAPKAPK2 TLR8 HHLA2 MOG YWHAE CD2AP BTN2A2 ERMAP CHUK NONO PYCARD MNDA BCL10 GATA3 VSIG4 C3AR1 IKBKG C7 HAVCR2 PLPP4 ALPK1 NFKB1 CARD8 PRKCD FCN3 CD247 PSPC1 LCP2 TOMM70 CD3D TICAM1 TEC CD276 HMGB1 CD28 C5 TLR5 BTK RGCC ECSIT LRRC19 CR2 IRF7 GPLD1 IFIH1 C4A CASP1 FCN2 TRAF3 TRIM25 CASP6 COLEC11 LYN MAPK1 TLR4 CD14 ZCCHC3 PLCG1 UNC93B1 STK11 C6 SUSD4 CBLB

Column: TRC2-12-e70209-s003.xlsx-Supplementary_Table_1-Unnamed_4; TRC2-12-e70209-s003.xlsx-Supplementary_Table_6-Table_S6_Comple_lists_of_SNPs_mapped_to_each_gene_identified_in_the_Gene-SNP_mapping_for_the_amyloid_pathway
Genes (26): CLU SLC2A13 SPON1 APOE IFNG ROCK1 TNF GGA3 SP1 HAP1 GSAP GSK3A CSNK1E ROCK2 RTN4 ABCA2 ABCG1 SORL1 RELA EFNA1 EPHA4 CHRNA7 ABCA7 LRRTM3 PIN1 PICALM

Column: TRC2-12-e70209-s003.xlsx-Supplementary_Table_2-Table_S2_Comple_lists_of_SNPs_mapped_to_each_gene_identified_in_the_Gene-SNP_mapping_for_the_immune_pathway
Genes (344): FCN1 ECSIT BECN1 MALT1 CD14 CD8A PRKCE CARD8 BTN2A2 HLA-DPB1 GPLD1 TIRAP CLEC7A C8B COLEC11 NFKB1 DHX58 CD19 TOMM70 PLPP4 PDE4B ERMAP LYN VAV2 CD38 BCAR1 CD300LF C1S NFATC2 IFI16 MICB PLD2 IRAK2 BTNL8 COLEC12 BTN2A1 PTPRC LCP2 MAVS FOSL2 KLRC1 XRCC6 C6 PLA2G6 CD28 C3 PLCG2 RIPK2 VAV1 CYLD KLRK1 CBLB RBCK1 TNF C7 CD8B MAP2K6 ATAT1 FCN2 CHUK CASP1 HLA-DRB1 PYCARD RELA SUSD4 SCIMP CD3G CD247 RC3H1 PRKCB MAPK1 KLRD1 TRIM25 PIK3CA EIF2B2 IFIH1 TLR3 HMGB1 HSPD1 RAB11FIP2 NFKBIA BTN1A1 C1QA VTCN1 RFTN1 VAV3 SLA2 PRKDC CD46 SFPQ IKBKB C9 NMI TMEM126A CTLA4 TLR2 CD276 EIF2B3 LILRA2 C2 EP300 KLHL6 STOML2 BTNL2 UNC93B1 TEC FPR2 HRAS NCKAP1L IRAK4 NR4A3 OAS1 TIFAB GBP2 MASP2 SKAP1 IPO5 RBM14 PRKCD YES1 CD2AP MATR3 CD3E C4A XRCC5 MNDA HSP90AA1 TLR10 PIK3CD PAK2 MAPKAPK3 MEFV BTN3A1 COLEC10 LAX1 TNFAIP3 MEF2C AIM2 TBK1 MASP1 FCHO1 LGALS9 CD79A YWHAE GBP5 SYK SCARA3 TICAM2 BAX ZCCHC3 MYO1G HLA-A PTK2 ITGAM HAVCR2 RNF31 IRAK3 HCK CD55 TRAF6 BAG6 PSPC1 ZAP70 SLC39A6 SH2B2 SIRT2 BLK ADA TIFA C5 FFAR2 TXK CASP6 ALPK1 FYB2 KHDRBS1 NAIP CLPB CFHR5 TREX1 TLR6 KLRC2 CLU EPG5 THEMIS BCL10 KLRC4 THY1 CRKL CACNB3 GATA3 EIF2B1 UBE2N PRKD2 GPR33 CD79B TRAF3 C5AR2 TRIL ZC3H12A PLCG1 FOSL1 BRAF HHLA2 NR1H4 OAS3 CMKLR1 FGR SPG21 CR1 THEMIS2 RNF34 CD3D PRAM1 SRC BTNL3 SPPL3 FPR1 NAGLU S100A14 BLNK MS4A1 GPR32 TICAM1 C5AR1 NLRP3 NFAM1 NLRP10 C8G BANK1 ICOSLG CACNB4 TRIM5 CFH C1QBP PDE4D CFHR4 SHB TMIGD2 LBP FYN LAT TNIP3 INPP5D TRAF3IP3 LRRC19 TLR5 KLRC3 CLEC4E MYD88 GRB2 NLRP6 PLEKHA1 ITCH LAT2 HLA-DQB1 CSK CFHR1 PTPRJ PSEN1 AP3B1 SOS1 ABL1 WNK1 CFHR2 RNF144A SERPING1 CREBBP PHB2 EIF2B4 SIN3A LACC1 TNFRSF21 PIK3AP1 MOG HMSD C3AR1 ITK ZBP1 C8A NCR3 IRF7 PAK1 CTSS TNIP1 LIME1 C1R KCNJ8 MAPKAPK2 BTNL9 LCK PYHIN1 IRF3 RNF135 NOD2 FYB1 RGCC KRT1 FPR3 C1RL LY96 MAP3K7 MBL2 NCR3LG1 NOD1 FCN3 RC3H2 C4B CFI CR2 HEXIM1 OTULIN ZNFX1 NLRC4 NFKBID FCER1G CFHR3 BTN3A2 STK11 C4BPB CD274 TLR4 CLEC6A EIF2B5 NFKBIZ PTPN6 CFB C1QC C1QB LSM14A DENND1B TLR9 CFD LIMK1 BTN3A3 TYROBP NLRP1 C4BPA PTPN22 TNIP2 TLR1 BCL2 REG3G IRGM

Column: TRC2-12-e70209-s003.xlsx-Supplementary_Table_3-Table_S3_Comple_lists_of_SNPs_mapped_to_each_gene_identified_in_the_Gene-SNP_mapping_for_the_tau_pathway
Genes (42): PPP2CA EP300 ACTB PRKAA1 PPP5C GSK3B PIN1 DYRK1A PICALM ROCK1 MARK3 SMAD2 DCTN1 MARK1 CDK5 MARK4 BAG2 TTBK2 TAOK2 BRSK1 HSPA2 MARK2 BRSK2 TTBK1 ROCK2 MAP2 MAP1A STUB1 S100B HSP90AA1 CLU PPP2CB SNCA LGMN FKBP4 BIN1 HSP90AB1 FYN AATF TAOK1 APOE GSK3A

Column: TRC2-12-e70209-s003.xlsx-Supplementary_Table_8-Table_S8_Overlapping_genes_among_pathways
Genes (25): ROCK2 LCAT FYN EP300 PICALM APOA4 TNF APOC3 CETP APOA1 CLU HSP90AA1 APOC2 ABCG1 LIPC BIN1 ABCA1 APOM RELA APOA2 ABCA7 ROCK1 GSK3A PIN1 LYN
